Paper: PMC7261814
Source: Rummagene, which extracts columns of genes from supplementary tables. Genes are given as human symbols even where the study used another organism, and not in the table's order.

Column: zjw1017.nxml--Gene_name
Caption: protein interaction pathways. The top hubs of the shared protein network are listed in **Table III**  Shared proteins of mTau and control exosomes: top hubs of networksACTR2CDC42DYNC1H1GNB1HSPA8TFPSMA7QSOX1TUBB4BALDOARAB5C
Genes (11): CDC42, HSPA8, TF, QSOX1, PSMA7, DYNC1H1, TUBB4B, RAB5C, GNB1, ALDOA, ACTR2

Column: 160003_0_supp_506364_q8dy2b.xlsx-All_proteins_complete_worksheet-Unnamed_2; 160003_0_supp_506364_q8dy2b.xlsx-All_proteins-Supplement_4_Master_Table_of_proteins_in_mTau_and_control_exosomes
Caption: Supplement 4. Master Table
Genes (675): VAT1L, SCUBE1, QSOX1, AHCY, VCP, IGSF3, GFAP, KHSRP, TUBB4B, NID1, RPL12, FBN2, PRCP, GPM6B, MACROH2A2, COCH, PSMB7, THBS1, PAM, CPXM1, LIN7A, HNRNPA1, LTBP3, H3C1, SHROOM3, PCBP1, KIT, PFKM, CCT5, IPO9, CLTA, OLFM2, NHERF1, GFRA1, HSPA9, GNS, COL12A1, HSPA5, PDIA4, NRP1, RPL8, PSAT1, TTYH3, AEBP1, AOX1, COL18A1, PHGDH, ITIH4, RPS6, GLB1, SPARC, HSPB1, SLIT2, LRP1, HMGN2, CSNK2B, CPNE2, SLC16A1, RAB1A, ERP29, UBE2L3, A2M, LTBP4, RPL27A, SEPTIN7, PCMT1, HBB, HNRNPA2B1, PGD, SEMA5B, PGAM1, RELN, GDPD2, OBSCN, PYGL, TMEM132A, PHPT1, CCT6A, HSPE1, APOE, NPM1, PDCD6, H1-10, SYT11, CCT8, ANXA6, ENPP2, PLOD3, SLC1A4, PROM1, NAPA, CRISPLD1, ITGB1, RPL18, TNR, H1-5, DBN1, H1-4, NEGR1, CALML5, ATP6V1A, FSTL5, HSPA4L, ATP5F1A, PSMB4, HSPA8, LPL, STXBP3, SRSF7, HMGB1, CTSD, XRCC5, PDIA6, EDIL3, PPP1R14A, RCN1, ACADVL, CAPZA1, GAPDH, TUBB, CALD1, HMGN3, NACA, PRDX1, GPM6A, GNAQ, SAR1B, CLTC, TMCO1, MTHFD1, TSPAN6, WARS1, DECR2, PARK7, MFGE8, NPEPPS, JCHAIN, NELL2, APOA1, GNAI2, B3GAT1, GGH, HP1BP3, MECP2, KIF1A, AP2A2, HSPD1, DDAH1, CALB2, PTN, VIM, MARCKSL1, NUMA1, SDCBP, RAB10, SNRPD2, BMP1, PSIP1, ARPC1A, MDH2, OLFM3, IGFBP2, ALDH8A1, IGF2R, DAG1, EEF1D, EIF3J, MVB12B, PLTP, TSG101, RAB23, FTL, HPX, NTN1, RAP1GDS1, GSTP1, SF3B3, PDIA3, SUMO3, RPL29, HMGA1, NCAN, NEO1, RHOA, TFRC, CAT, HSP90B1, CYFIP2, L1CAM, APLP2, TUBB4A, DPYS, ACAA1, GNG12, FAH, GLG1, ARPC3, PSMB1, MDH1, CHMP4B, GCN1, LOXL3, CAMK2D, SCRN1, PPIB, MMP2, PDGFD, PALM, GLIPR2, GNA11, TUBB2A, TPM4, SAA2-SAA4, SPOCK3, NUCLEOLIN, VPS37B, PEBP1, PSAP, HYOU1, PTPRD, MYO18B, C1QL1, AP2A1, ATP6AP2, FKBP3, LLGL1, GANAB, HNRNPU, NHERF2, CBX1, SPOCK2, TKT, SPOCK1, ALDH1A1, RPL7, SUB1, THSD7A, MYH9, C1QBP, GNA13, YBX1, CALR, ATP1A2, PGK1, RPS8, C1QTNF5, ACTC1, HDGF, PTPRF, SYT1, RAN, CKM, GNG2, COL11A1, TTR, EEA1, RAB11A, COL1A1, AP2M1, TPI1, VCAN, FHL1, PCSK1N, USP14, C3, PLOD1, SLIT1, ADGRG1, CCT2, CPE, SERINC1, CXADR, CPS1, ATP1A1, PRDX2, DKK3, KIAA1549, HDGFL3, ALDH1L1, BCAN, GOLM1, PSMA5, SMOC1, CHGA, VAMP2, MAPT, CAND1, DYNC1H1, LDHB, COL26A1, PRDX6, CYP2R1, PSMA6, STIP1, JAM2, INA, DPYD, TSPAN7, COL1A2, SRP68, GPI, FN1, GLO1, GET3, ENO2, RPL5, TMSB4X, DCD, ACTG1, SCRIB, DSTN, TF, CNTN1, FLNC, IGLL5, IFITM3, ATP9A, COL3A1, RAB5B, CD9, IGFBP5, TXNRD1, H1-2, AHSG, PLXNB2, RP2, HP, PSMD1, CNDP2, PLXNB1, ANXA4, SEMA5A, CHID1, EPB41L3, MYL6, IGSF8, NEDD4L, MAPK1, RAC1, CANX, SHBG, TCP1, DCC, FLOT1, FABP7, VAT1, ACTR1A, XRCC6, PTMA, RUVBL1, CLU, SERPINB6, BTBD17, COL4A1, RAB6B, GLUD1, PLD3, H2AZ1, PFN2, RPS25, GDI2, PSMB5, RDX, ACTR3, PBXIP1, SERPINE2, ACTN1, DPYSL5, NPTX2, HNRNPC, ARL3, GAP43, TXN, PGLS, BHMT, RPL4, BANF1, ANGPTL2, RAP1A, SPP1, ACSS3, LGALS1, SORD, CCT4, ALDH9A1, CD59, YWHAG, CHGB, WDR1, SNRPD1, CD47, AK1, CLTB, P4HB, FLNB, CCT7, SOD1, HMGB3, NME1, YWHAB, MSN, CNTN2, DECR1, DPYSL3, DPYSL2, YWHAH, ANXA2, NCAM1, S100A11, CORO1C, PEA15, GRB2, SLC1A3, PGLYRP2, FYN, MATN2, ENOPH1, IQGAP1, CFI, ARHGDIA, SFRP1, MAP1B, SNRNP70, GDF10, PTMS, UCHL1, SERPINA3, RPLP2, SNRPD3, MEGF8, PAFAH1B1, CD81, TPR, ACTR2, PAICS, RO60, STX12, NAP1L1, CAP1, MGAT5, FBN1, SEPTIN9, RAP2A, GPC1, ANP32A, TLN1, PI15, NES, PTGFRN, GNB1, CCT3, UBB, GPC4, PKM, ARPC4-TTLL3, LY6H, VCL, YWHAZ, COL5A2, PAFAH1B3, CTNNA2, ANXA1, HSP90AA1, TFPI, CHD6, RTN4, CTNNB1, SRI, CDK1, STMN1, APP, ALDOA, PPP2R1A, IDH2, SEPTIN5, CD63, SLC3A2, ENO1, MYH10, BCHE, SEC16A, SPARCL1, H1-0, AGRN, TUBB2B, HINT1, CPB2, RAB2A, EEF1A1, HMGB2, NSG2, PCCB, CNTNAP2, DYNC1LI2, FAT1, FARP1, ABI2, TIMP2, RPSA, HK1, PLEC, SCARB2, F2, SERPINH1, NELL1, ALB, PYGB, ADAMTS18, EEF2, PSMA4, ALDH7A1, GPC6, MRC2, H1-3, CDC42, CD44, DPYSL4, S100B, ATP5F1B, PSMA7, TENM3, YWHAQ, CFL1, BSG, GNAS, THBS2, SNRPE, EEF1B2, SPTAN1, CRMP1, TGFB2, RAB5A, LTF, RAB14, H2AC21, RAB5C, EZR, ALDH2, SCG2, HSPH1, SPON1, H2AX, RPL22, MDK, GNAO1, HRNR, NRXN1, VGF, APOC3, UGDH, ANXA7, CLSTN1, GDI1, CLIC1, FASN, H4C1, EIF4A1, DIP2B, GPC2, HTRA1, SFRP4, KPNB1, RTN3, MARCKS, ATP1B1, RPS23, COL4A3, SLC25A5, SPTBN1, LMNA, PFN1, INS, FTH1, HSPA1B, ADGRL3, FGFBP3, POTEE, PSMA1, EFNB1, EFEMP1, BCOR, CAPZB, NARS1, SRSF1, SLC44A1, TNC, NUTF2, MTPN, KPRP, C1R, FSCN1, AP2B1, ASL, CALM1, NAP1L4, HNRNPD, MYH1, APOH, NRXN2, GNB2, SPRR2E, IPO5, TUBA1B, YWHAE, MACROH2A1, EHD1, PSMB6, ACTB, PTPRS, RAB7A, RPL7A, PPIA, SEPTIN11, DNHD1, LAMP2, CDH2, CPNE1, SERPINC1, PSMA2, CCDC80, ACTBL2, LSAMP, LGALS3BP, STXBP1, F5, BASP1, TTYH1, VPS37D, PSMD11, FLNA, RAB8B, FBLN1, HSP90AB1, CYB5R3, CP, ARF3, EEF1G, GNAI3, ATP2B1, SLC44A2, PSMA3, HSPG2, EPHX1, ATP1A3, S100A7, SRSF3, PTPRZ1, PTGES3, PPP3CA, GSN, PCBP2, SMOC2, HBA1, PTX3, COL4A2, ADAM10, IDH1, H3-7, CKB, DDAH2, STX7, CTNNA1, DSP, FBLN5, UBA1, ATP2B4, JUP, PIP, ALCAM, PDCD6IP, CNP, SP100, OLFM1, HIC2, TBCA

Column: 160003_0_supp_506364_q8dy2b.xlsx-All_proteins_complete_worksheet-Unnamed_55
Caption: Supplement 4. Master Table
Genes (671): EEF1D, SUB1, PSMB5, PTMS, COL26A1, GCN1, ALDH8A1, TXNRD1, CFL1, H1-2, SLIT1, PTPRS, S100A11, PSMA5, ITIH4, HINT1, CSNK2B, NPM1, IGSF3, INS, TENM3, ENO1, ATP5F1B, NAPA, TUBB4A, MYL6, S100A7, UGDH, NTN1, ARPC4-TTLL3, RUVBL1, CNTN2, PPP2R1A, NAP1L1, RELN, VCAN, UBB, SDCBP, CYFIP2, GLG1, PIP, LPL, RDX, HRNR, ALDH1L1, PSMA6, PCCB, YWHAB, HSPD1, SRSF7, SUMO3, BASP1, TMCO1, ATP2B1, NME1, FHL1, NCAM1, HIC2, CLTC, GFRA1, LAMP2, NRP1, CBX1, RTN4, H1-0, GDF10, AP2A1, C3, MGAT5, GNAI2, MYH10, DSTN, DKK3, CD59, BANF1, H2AX, SP100, THBS1, APOA1, VIM, LTBP3, GNAI3, NEGR1, RPL18, H4C1, PSMD1, PSMA4, PSMB7, HSPH1, CCT6A, PSMB1, PTMA, JUP, CAT, MMP2, SNRPD1, EEF1A1, NES, PGLYRP2, MARCKS, GNAO1, OLFM1, HDGFL3, PSMD11, PLOD3, HSPG2, C1QL1, NRXN1, SERPINC1, PSMA2, TCP1, EZR, LGALS3BP, EHD1, RAC1, CPNE1, RPS8, FASN, SPOCK1, PGLS, PDIA6, CAMK2D, STX12, INA, COL18A1, STX7, GLUD1, IGLL5, HSPE1, A2M, SLC25A5, PFN2, DPYSL3, APP, EPB41L3, FAH, PLTP, H3C1, IQGAP1, MTHFD1, MYO18B, NSG2, MDH1, SFRP4, CNTNAP2, SPTAN1, KHSRP, NAP1L4, SPARCL1, PSMB6, PRCP, KIAA1549, SERPINH1, HNRNPD, HSPB1, HP1BP3, YBX1, CCT2, ACAA1, TF, GLB1, AHSG, ARF3, CDH2, PLEC, HSP90B1, SERINC1, COCH, ATP2B4, RAP1A, PFKM, ALDH7A1, HNRNPA1, CALD1, CRISPLD1, RPSA, FABP7, ALDH2, PSMA7, ACTN1, NHERF2, QSOX1, SPARC, RAB11A, SRP68, PRDX6, FTL, GNAS, HSPA5, RAB23, ALB, F2, THSD7A, ANXA7, MFGE8, GRB2, HK1, FLNA, NEO1, TMEM132A, NHERF1, DCC, C1QBP, RAB5C, LRP1, PDGFD, CYB5R3, PCBP1, MECP2, B3GAT1, PYGL, USP14, RPS25, HNRNPC, BCHE, SPTBN1, COL1A1, MARCKSL1, HMGB3, MACROH2A1, BHMT, SLC16A1, TUBA1B, PTGFRN, DDAH1, GNAQ, PROM1, MYH1, ARPC1A, GPC1, SOD1, PAM, PSAT1, CDK1, HP, ACADVL, PAFAH1B3, AEBP1, CALB2, IFITM3, IGSF8, BCOR, NELL1, SMOC2, BMP1, CCDC80, DECR1, CTNNB1, PCMT1, DPYSL2, PDCD6IP, GPC6, RPL27A, CNP, SPRR2E, SYT11, AP2A2, SLC44A1, ABI2, FGFBP3, PTPRZ1, NEDD4L, CPB2, SLIT2, GNA13, SLC1A3, HSPA8, ENOPH1, VCP, NELL2, TNR, L1CAM, CHMP4B, PALM, ANP32A, PPIB, SPP1, YWHAE, KIT, CALML5, SERPINA3, SLC3A2, ACTR2, NPEPPS, SMOC1, RAN, SHBG, TGFB2, PSMA3, PAICS, CAND1, PPP1R14A, GNG12, TPM4, DBN1, H1-5, COL4A1, ADAMTS18, DPYS, FLNC, SYT1, CCT7, PHPT1, KIF1A, TTR, ACTBL2, ALDH9A1, DPYSL5, UBA1, SCARB2, LIN7A, EDIL3, PTGES3, CTSD, P4HB, VGF, BTBD17, CANX, PI15, GDI1, ENO2, CPNE2, SFRP1, PTX3, CAPZA1, RAB7A, HSPA4L, COL1A2, SEC16A, TIMP2, TLN1, RPS6, ALDH1A1, VPS37B, ATP1A1, CHGB, PSMB4, ACTB, CP, SEMA5B, TTYH3, ATP1A2, GPC2, MDK, PRDX1, PSAP, PPIA, EFNB1, YWHAH, SNRNP70, CNTN1, LLGL1, GAP43, SCRIB, UCHL1, RPL12, HSP90AA1, H1-3, TPI1, RTN3, GPI, APOE, SPON1, RAB6B, TXN, CLU, PDIA4, OBSCN, EIF3J, CAP1, POTEE, JAM2, PCSK1N, GSTP1, RPL4, ASL, CKM, PYGB, TKT, GGH, FTH1, LTBP4, ATP1B1, CD9, HSP90AB1, H3-7, IDH2, ATP9A, LMNA, ANXA4, CD44, F5, ERP29, NCAN, MATN2, CDC42, C1QTNF5, FBN2, HSPA1B, PAFAH1B1, GLO1, ALDOA, AGRN, SNRPE, PGAM1, CCT4, EEF2, NRXN2, SORD, HDGF, IDH1, SERPINE2, XRCC5, SHROOM3, COL3A1, ADAM10, RPL7A, TBCA, GNB2, CD81, CHID1, ACSS3, CPS1, SRSF1, TPR, GPM6B, IPO5, MRC2, TSPAN6, CAPZB, PTPRF, SPOCK2, MAPT, RAB8B, VPS37D, HMGB2, H1-10, ANGPTL2, YWHAQ, THBS2, MAPK1, GOLM1, MYH9, CFI, HMGN2, GNB1, UBE2L3, SRSF3, HBA1, APOC3, HMGA1, FARP1, EEA1, COL5A2, SNRPD3, DPYSL4, SRI, HNRNPA2B1, WARS1, VAT1, IPO9, ANXA6, HMGN3, WDR1, ANXA2, SF3B3, AOX1, MAP1B, RAP1GDS1, HBB, DYNC1H1, ACTR3, APOH, RO60, EIF4A1, GNG2, CLTB, CCT3, CTNNA1, PDCD6, AP2M1, ACTR1A, APLP2, XRCC6, CCT5, SCG2, FBN1, YWHAZ, RAB2A, YWHAG, FSTL5, ATP1A3, CALR, RAB10, TFRC, GAPDH, SEMA5A, FBLN1, ARHGDIA, DECR2, PPP3CA, SCRN1, NUCLEOLIN, STXBP3, FN1, FKBP3, PARK7, STMN1, NPTX2, MVB12B, ADGRL3, COL12A1, RHOA, PSMA1, CHGA, COL4A2, OLFM3, PBXIP1, TTYH1, GET3, IGFBP5, DSP, LTF, RAB14, FYN, CYP2R1, ACTC1, CXADR, GDI2, PRDX2, EPHX1, AP2B1, PHGDH, FAT1, STIP1, ALCAM, NARS1, NACA, GNA11, EFEMP1, CPE, RPL29, ADGRG1, HSPA9, CALM1, PDIA3, CLIC1, PTN, TFPI, CD47, GNS, AK1, RPL5, DYNC1LI2, CLTA, SLC44A2, CD63, S100B, H2AZ1, MACROH2A2, BSG, CNDP2, PLXNB2, ATP6AP2, CKB, DCD, TUBB, TMSB4X, GPM6A, CHD6, LY6H, RPS23, KPNB1, PKM, COL11A1, PCBP2, GPC4, C1R, SERPINB6, PGK1, FSCN1, EEF1G, IGF2R, TSPAN7, NUMA1, HYOU1, RAB1A, PLOD1, KPRP, RAB5B, HNRNPU, VCL, TNC, GLIPR2, FBLN5, DDAH2, TUBB2A, BCAN, H2AC21, RPLP2, TUBB2B, VAT1L, SPOCK3, RAP2A, NUTF2, ARL3, PTPRD, DIP2B, MDH2, LGALS1, LSAMP, ANXA1, RAB5A, GSN, PLD3, DNHD1, RPL8, PSIP1, TSG101, OLFM2, STXBP1, COL4A3, SCUBE1, RPL22, DPYD, ACTG1, PLXNB1, GFAP, GANAB, SAA2-SAA4, PFN1, VAMP2, SLC1A4, ARPC3, SAR1B, MTPN, HMGB1, JCHAIN, ATP6V1A, GDPD2, CORO1C, CCT8, ENPP2, IGFBP2, RCN1, CPXM1, MEGF8, ATP5F1A, TUBB4B, AHCY, LDHB, FLNB, HPX, MSN, RP2, DAG1, ITGB1, HTRA1, CRMP1, H1-4, PEBP1, PEA15, PGD, CLSTN1, CTNNA2, NID1, FLOT1, SNRPD2, RPL7, LOXL3, EEF1B2

Column: 160003_0_supp_506364_q8dy2b.xlsx-YFP_only-Supplement_4_Master_Table_of_proteins_in_mTau_and_control_exosomes
Caption: Supplement 4. Master Table
Genes (232): GDF10, VAT1L, GGH, ADAM10, PCSK1N, IGFBP5, SPARCL1, GDI2, ATP6AP2, RAP2A, IDH2, PEA15, PTGFRN, HYOU1, IGSF3, TGFB2, CAMK2D, FAH, SMOC2, RAB5B, ARF3, THBS2, PPP3CA, HNRNPA1, MAPK1, SLIT2, FASN, IPO9, TNR, CD9, C1QBP, LTF, TSPAN6, GPI, SNRPE, PI15, CCT4, ACAA1, CHMP4B, RAP1A, FAT1, RTN4, MGAT5, ENPP2, LTBP3, ACTN1, ACSS3, CCT2, DSTN, PHPT1, ATP1B1, BCOR, PTPRD, PIP, EHD1, NRXN2, SCRIB, NID1, CPB2, IGFBP2, ADGRG1, LLGL1, RAB2A, TIMP2, COL1A1, JUP, LMNA, SRSF1, SPOCK2, EFEMP1, CYP2R1, CTNNA1, FYN, SUMO3, GNAQ, ARHGDIA, CNDP2, RP2, CDH2, ATP9A, HNRNPA2B1, S100B, TFRC, BSG, CRISPLD1, COL11A1, TLN1, AK1, SHROOM3, ATP2B1, ATP5F1B, SHBG, STXBP3, RHOA, RAB14, H1-10, S100A11, AEBP1, SFRP4, USP14, CLTA, RAB6B, ATP2B4, GLG1, COL5A2, PCBP1, SERPINH1, SNRNP70, VAMP2, HMGB3, GPC4, EPB41L3, AP2M1, RCN1, CD59, CPNE2, JCHAIN, SLC25A5, RPS6, AP2A2, KPRP, DPYSL4, UBE2L3, CPE, C1QTNF5, CXADR, PGK1, NHERF1, CD63, PDCD6, PPP1R14A, NRP1, MDH2, MVB12B, TSG101, CD47, GPC6, NME1, COL18A1, FBLN5, DAG1, SEPTIN5, JAM2, SLC16A1, AHSG, PDIA6, CDK1, PRDX6, RAC1, FLNC, ANXA7, CNTN1, IPO5, PAFAH1B1, ASL, FBN1, RAP1GDS1, LTBP4, HSPH1, RTN3, VPS37B, RPS8, NEDD4L, KPNB1, GLIPR2, TCP1, BMP1, PLXNB2, SF3B3, CALR, CALD1, CTNNB1, SPP1, DBN1, DCD, P4HB, NRXN1, ALDH7A1, SNRPD3, INA, RPL8, SAA2-SAA4, CPXM1, CTSD, PLOD3, HMGN2, MYL6, STIP1, PCMT1, PSMB4, PFN1, SPOCK1, SRSF3, ANGPTL2, HRNR, CCT5, C3, PRCP, SCRN1, FBN2, SLC44A1, MYH9, HDGFL3, COCH, GDPD2, PAICS, STX7, FHL1, TMCO1, PAM, PTPRF, SCG2, L1CAM, RAB5A, FBLN1, RPL7, SNRPD1, VPS37D, HSPA9, LOXL3, TXN, PROM1, PTX3, MFGE8, PLTP, HNRNPU, HSPE1, SYT11, PLXNB1, FGFBP3, MEGF8, MECP2

Column: 160003_0_supp_506364_q8dy2b.xlsx-mTau_only-Supplement_4_Master_Table_of_proteins_in_mTau_and_control_exosomes
Caption: Supplement 4. Master Table
Genes (18): GLO1, ATP6V1A, IFITM3, GFRA1, STX12, FTL, CHID1, SLC1A4, SERPINB6, AP2A1, ANP32A, RO60, ACTR3, XRCC5, MAPT, SERINC1, HDGF, PCCB

Column: 160003_0_supp_506364_q8dy2b.xlsx-Shared-Supplement_4_Master_Table_of_proteins_in_mTau_and_control_exosomes
Caption: Supplement 4. Master Table
Genes (308): HSPA8, TUBB4A, COL26A1, PAFAH1B3, YWHAH, PLD3, H2AC21, APOH, PSMB5, PGLYRP2, PTPRS, CAND1, BCHE, H4C1, HBB, EEA1, A2M, PSMA3, PSMA4, MYH1, NES, CAP1, APP, AGRN, FABP7, CCDC80, COL1A2, CALM1, NUCLEOLIN, GPC2, LDHB, VCL, OLFM2, ACTR2, HP, FLNA, H3C1, PSMA7, ATP1A3, ANXA2, TF, MYH10, YWHAB, CFI, GNAI2, BCAN, SPOCK3, BANF1, IGSF8, HSP90B1, GPM6B, AP2B1, PSAT1, YWHAQ, ANXA4, ALDH2, ACADVL, MARCKSL1, CTNNA2, TPI1, HNRNPC, PHGDH, GNAO1, PDCD6IP, PRDX1, HMGA1, SPTAN1, GNAS, ACTG1, PPIA, PPIB, CNP, PDGFD, SERPINC1, NCAN, CLU, H1-5, H1-2, NTN1, PTMA, HIC2, SERPINE2, HMGB1, CCT8, ATP1A2, SP100, GSN, GAPDH, UBA1, ACTR1A, KIT, RDX, RAB5C, MAP1B, THSD7A, ARPC4-TTLL3, TTYH3, NPTX2, PSMA6, DYNC1H1, H1-0, ALDOA, PYGL, INS, FN1, SLC1A3, PSMA5, UCHL1, TXNRD1, NAP1L4, ARPC1A, TTYH1, PPP2R1A, BASP1, PGD, CCT7, GLUD1, CNTNAP2, TUBA1B, SLC3A2, NEO1, HSPG2, NPM1, PDIA4, SEPTIN7, GNA11, BHMT, AOX1, VCP, ENO1, ATP1A1, RAB1A, ALDH1A1, GNB1, HNRNPD, SORD, PSMB1, EEF1D, C1R, DPYSL5, COL3A1, YWHAZ, PSAP, PTN, APOA1, SMOC1, GOLM1, PGAM1, HSP90AA1, GNG2, PSMA1, NCAM1, DECR2, DDAH2, IDH1, RAN, PEBP1, TFPI, FSCN1, ACTC1, SUB1, ALDH9A1, SYT1, YBX1, CAPZA1, FTH1, NPEPPS, CPS1, DPYSL3, ALB, MARCKS, PYGB, PSMD1, IQGAP1, UGDH, LGALS1, HSPA5, DPYS, GNAI3, ARL3, GCN1, GAP43, HTRA1, NELL2, RAB7A, LAMP2, GDI1, COL12A1, CFL1, RPL5, TUBB2B, H1-3, SEMA5B, QSOX1, CCT6A, TUBB4B, LY6H, TTR, SEMA5A, HBA1, ACTBL2, DDAH1, ANXA1, TUBB2A, RPL18, OLFM3, GFAP, PFN2, ENO2, MACROH2A1, PKM, POTEE, YWHAG, SRI, SNRPD2, SPON1, ANXA6, LGALS3BP, GSTP1, UBB, PDIA3, BTBD17, COL4A2, CHGB, RAB8B, RELN, COL4A3, YWHAE, RAB11A, THBS1, LPL, CDC42, MSN, SPTBN1, IGLL5, ENOPH1, NAP1L1, CP, TUBB, STXBP1, VCAN, APOE, CD81, CCT3, COL4A1, GPC1, SFRP1, GNB2, MDK, EZR, NARS1, TKT, CRMP1, EDIL3, APOC3, RPL22, DIP2B, CLTC, RAB10, EEF2, SOD1, H1-4, H2AZ1, EEF1B2, GNG12, PLOD1, ITIH4, CD44, PLEC, PARK7, LRP1, PSMA2, AHCY, PSMB6, MACROH2A2, PRDX2, H2AX, EEF1A1, MMP2, STMN1, MDH1, CKB, FLNB, OLFM1, DPYSL2, MTHFD1, TNC, SEPTIN11, HPX, WDR1, MYO18B, VAT1, H3-7, GPM6A, CNTN2, ACTB, DECR1, EPHX1, HSP90AB1, GNA13, VIM, HSPA1B, HSPD1, EEF1G, HMGB2, CAT, SDCBP, MATN2

Column: 160003_0_supp_506364_q8dy2b.xlsx-Shared_list-Supplement_4_Master_Table_of_proteins_in_mTau_and_control_exosomes
Caption: Supplement 4. Master Table
Genes (307): CCT6A, PDCD6IP, CAND1, PSMB5, AOX1, H3-7, PYGB, PSAT1, NAP1L1, MDH1, STXBP1, CPS1, APOC3, AGRN, UBA1, APOA1, RAB10, UBB, MDK, CALM1, CAP1, HBB, BHMT, NES, TPI1, ATP1A2, LDHB, PGLYRP2, H1-0, HMGA1, RDX, GSTP1, PLOD1, PPIB, NAP1L4, ACTB, INS, HP, GLUD1, DYNC1H1, GOLM1, HMGB2, RPL18, DPYSL3, EEF1A1, DIP2B, THBS1, GPC1, SEPTIN7, PTMA, CTNNA2, CKB, SEPTIN11, ENO2, H1-5, CCT8, EZR, PSMD1, COL26A1, PAFAH1B3, PDGFD, TUBB, ENOPH1, TUBB4A, PRDX2, PTN, YWHAB, AP2B1, HMGB1, BANF1, CHGB, GSN, CFL1, CAT, HNRNPC, YWHAE, APP, RAB7A, COL12A1, MYO18B, GPM6B, YWHAZ, TUBB4B, YBX1, SMOC1, RPL22, ACADVL, FSCN1, GPC2, EEF2, GCN1, RAB5C, ARPC1A, PSMA3, ATP1A3, ALDOA, THSD7A, HTRA1, DPYSL5, IGSF8, COL4A2, PTPRS, GNG12, H3C1, SUB1, COL3A1, ALDH2, BCAN, PSMA2, GNA11, RAN, PSMA4, SPON1, SPOCK3, YWHAG, VCP, MSN, SOD1, H2AZ1, PYGL, NPTX2, EPHX1, SERPINE2, SYT1, MARCKS, VAT1, NTN1, SFRP1, CDC42, H1-3, PGAM1, MACROH2A1, GFAP, GNA13, PSMA5, STMN1, GAP43, HSP90AB1, ATP1A1, NCAN, HSP90B1, CCT7, DECR1, H1-2, ACTR1A, NPEPPS, SDCBP, GNB1, EEF1G, HPX, LY6H, NARS1, PPP2R1A, PLD3, RELN, PDIA3, PSMA7, SERPINC1, CP, ACTR2, CD44, ALDH9A1, ITIH4, H4C1, VCAN, IDH1, PFN2, BCHE, TTYH1, GNAI3, UGDH, ACTC1, OLFM2, ENO1, SRI, PGD, OLFM1, SLC3A2, NPM1, PRDX1, DDAH1, YWHAH, CCDC80, IQGAP1, A2M, SEMA5A, ANXA4, RPL5, HSPA1B, MMP2, PSMA6, HSPA8, TTR, SNRPD2, FABP7, PKM, EDIL3, CNP, H2AX, ARL3, NUCLEOLIN, LGALS1, LPL, RAB8B, TUBB2A, CFI, QSOX1, HNRNPD, PSMA1, KIT, PEBP1, HIC2, TKT, COL1A2, PSAP, SORD, ACTG1, DPYSL2, YWHAQ, COL4A3, GPM6A, PARK7, HSPG2, CNTNAP2, TNC, LGALS3BP, RAB1A, C1R, CRMP1, SLC1A3, UCHL1, TUBB2B, MACROH2A2, PPIA, GNAO1, MTHFD1, HSP90AA1, HSPD1, ANXA2, PDIA4, PSMB6, ACTBL2, MYH10, NEO1, H1-4, OLFM3, DECR2, IGLL5, COL4A1, FLNB, AHCY, SEMA5B, DPYS, TTYH3, NCAM1, HSPA5, WDR1, MAP1B, LRP1, EEF1B2, GNG2, GNAS, TFPI, APOE, CLTC, EEA1, ANXA6, GNB2, ALB, HBA1, CAPZA1, FTH1, APOH, PHGDH, ARPC4-TTLL3, GDI1, SPTAN1, CLU, NELL2, PSMB1, ANXA1, MARCKSL1, H2AC21, DDAH2, FN1, CCT3, FLNA, PLEC, TXNRD1, GNAI2, EEF1D, SP100, VCL, CD81, ALDH1A1, TUBA1B, MYH1, RAB11A, BTBD17, TF, POTEE, VIM, BASP1, CNTN2, GAPDH, MATN2, SPTBN1

Column: 160003_0_supp_506364_q8dy2b.xlsx-Shared_list-Unnamed_5; 160003_0_supp_506364_q8dy2b.xlsx-Shared_list-Unnamed_7; 160003_0_supp_506364_q8dy2b.xlsx-Quantifiable_proteins-Supplement_4_Master_Table_of_proteins_in_mTau_and_control_exosomes
Caption: Supplement 4. Master Table
Genes (66): DYNC1H1, PLOD1, LPL, MACROH2A1, ACTG1, GNAO1, APOE, TUBB4B, NES, ACTB, GPC2, HSPG2, ATP1A1, ALDH2, ALB, HSPA8, COL3A1, COL1A2, ANXA2, OLFM1, MATN2, HSPA1B, YWHAE, FN1, DPYSL3, FSCN1, GSN, PSMA6, HP, PKM, SPTBN1, A2M, VCP, BASP1, COL4A2, EDIL3, NCAN, MTHFD1, YWHAG, BTBD17, TF, CLU, TUBB, COL12A1, EEF1A1, YWHAQ, TUBB2A, DIP2B, ALDH9A1, ACTC1, CFL1, LDHB, ITIH4, CRMP1, SPON1, MARCKS, PARK7, PEBP1, AHCY, YWHAH, MYH10, LGALS3BP, NPM1, VCL, GDI1, TUBB4A

Column: 160003_0_supp_506364_q8dy2b.xlsx-Quantifiable_proteins-Unnamed_2
Caption: Supplement 4. Master Table
Genes (11): MYH9, MGAT5, SCG2, SPARCL1, COL1A1, CTNNA1, FASN, CALR, FBN2, MDH2, THBS2

Column: 160003_0_supp_506368_q8dy2d.xlsx-Shared_ID_all_interactions-Supplement_7_Hub_proteins_and_interactors
Caption: Supplement 7. Hub proteins
Genes (210): RAB7A, PSMA6, PLEC, ANXA2, HSP90AB1, NPM1, ENO1, COL1A2, GNA13, STXBP1, HSPA8, ARPC4-TTLL3, FLNB, CCT7, SPOCK3, APOA1, GFAP, COL3A1, YBX1, PPIB, IGLL5, PSAP, H1-0, H3-7, SDCBP, GNAO1, LRP1, ACTG1, PPIA, EEF1D, STMN1, PDIA3, GNAI2, COL26A1, CRMP1, C1R, RPL5, HSPG2, PSMA5, DPYSL2, A2M, VCP, ALDH9A1, FSCN1, H1-4, H1-5, CPS1, COL12A1, PSAT1, TUBA1B, HNRNPC, PDCD6IP, TTR, MDH1, TUBB4B, PSMA1, PPP2R1A, ANXA6, FN1, SPTBN1, POTEE, PRDX1, AP2B1, YWHAZ, SPON1, MAP1B, PSMA7, H3C1, BCAN, RPL18, THSD7A, YWHAG, DPYSL3, MDK, YWHAE, CFL1, QSOX1, PGAM1, PARK7, DPYSL5, CD44, CLTC, BHMT, AOX1, HSP90AA1, GDI1, H2AC21, EEF1B2, RAN, IQGAP1, GPC1, VCAN, CCT3, PSMA3, CAT, SNRPD2, APOE, UBA1, RELN, TF, HPX, GSN, EZR, HP, HMGB2, GPC2, CNTNAP2, YWHAB, INS, PFN2, TNC, DYNC1H1, H2AX, HSP90B1, HSPD1, IDH1, PSMA2, RAB5C, GNAI3, NAP1L4, MYH10, NUCLEOLIN, WDR1, CDC42, HSPA1B, GOLM1, RPL22, EEF1A1, MARCKS, H1-2, TKT, TUBB2A, COL4A3, TUBB4A, NEO1, PSMD1, PRDX2, ACTR1A, APP, EEF1G, ACTB, HBB, LAMP2, TUBB, MSN, TUBB2B, CLU, GNG2, MACROH2A1, ACTR2, EEF2, ALDH2, ATP1A3, RAB10, GNB1, SERPINC1, CHGB, HMGA1, NAP1L1, PYGB, RDX, PEBP1, AGRN, LPL, RAB1A, ITIH4, HSPA5, VAT1, ATP1A1, LGALS3BP, THBS1, LDHB, CP, H4C1, YWHAQ, ALDOA, TPI1, ACTBL2, ARPC1A, UBB, HMGB1, CAP1, RAB8B, COL4A1, PSMB5, GNAS, NCAM1, CALM1, CCT8, ANXA1, SORD, PSMB1, SEMA5A, ENO2, SEMA5B, PKM, VIM, CCT6A, ALB, PSMB6, CTNNA2, SPTAN1, H2AZ1, GNG12, SOD1, APOC3, GNB2, SEPTIN7, PAFAH1B3, COL4A2

Column: 160003_0_supp_506368_q8dy2d.xlsx-Shared_ID_all_interactions-Unnamed_1
Caption: Supplement 7. Hub proteins
Genes (211): ALDH1A1, EEF1A1, YWHAQ, CCT8, SEPTIN7, PYGB, COL1A2, NARS1, RAB7A, BANF1, ACTR2, UBB, NPM1, PLOD1, FN1, GNAI2, TPI1, VCAN, PSMB6, PPIB, TUBB4A, PSMA7, SRI, LGALS1, PSMB5, PSMA3, EEF1G, H2AX, APOC3, CLTC, HBB, PSMA2, STXBP1, GOLM1, SPTAN1, COL12A1, PFN2, CDC42, HP, GDI1, COL3A1, SOD1, GNAO1, MSN, GNG2, DPYSL5, GNA11, CCT7, TUBB2B, SNRPD2, H3-7, H2AC21, NES, MYH1, RAB11A, MAP1B, AHCY, RELN, HSP90AA1, PDIA3, PRDX1, PEBP1, SERPINC1, COL4A1, GSN, PYGL, HSPA5, COL4A2, ACTB, HMGB1, KIT, ALDOA, FLNA, CAT, GLUD1, APOE, MARCKSL1, HBA1, CAP1, CNTN2, TKT, RAB8B, PSMA5, GAPDH, HSPG2, GNG12, PTPRS, CTNNA2, PGD, CHGB, SPTBN1, COL4A3, CFL1, PDGFD, LRP1, H1-2, SEMA5B, HSP90AB1, H1-4, ATP1A2, ANXA2, HSPA8, PPP2R1A, IQGAP1, HSP90B1, ATP1A3, ACTC1, PSMA6, CLU, RPL5, GNAI3, NCAN, YWHAG, LDHB, GNA13, RDX, CCT6A, YBX1, THSD7A, TUBA1B, RAB10, SEPTIN11, BCAN, SP100, YWHAZ, ANXA6, ARPC1A, ACTR1A, EEF1B2, EEA1, VCP, MMP2, GNB2, EEF1D, PGAM1, YWHAB, CAPZA1, LGALS3BP, GPC2, APOH, LAMP2, YWHAH, AGRN, YWHAE, H4C1, TUBB4B, CALM1, HSPA1B, SEMA5A, DYNC1H1, FTH1, IGLL5, H2AZ1, GNAS, COL26A1, TTR, VAT1, RPL22, APP, PPIA, DECR2, CRMP1, ENOPH1, QSOX1, CP, TUBB, H1-3, GPC1, RAB1A, PSAP, APOA1, DPYSL2, H1-5, HNRNPD, PSMA4, NUCLEOLIN, PHGDH, EEF2, NTN1, A2M, THBS1, H1-0, CPS1, EZR, RAB5C, CCT3, DPYS, HMGB2, ENO1, MACROH2A1, PSMB1, HPX, UCHL1, UBA1, MYH10, NAP1L4, INS, TF, VCL, PKM, MACROH2A2, PRDX2, ANXA1, SYT1, PSMD1, PLEC, ALB, PDIA4, VIM, TNC, SDCBP

Column: 160003_0_supp_506368_q8dy2d.xlsx-Control_only_all_interactions-Hub
Caption: Supplement 7. Hub proteins
Genes (128): RAB14, IDH2, BSG, EPB41L3, UBE2L3, SNRPD1, NRXN1, DBN1, AHSG, MVB12B, FBLN5, L1CAM, IGFBP5, SCRIB, ACAA1, COL18A1, NEDD4L, P4HB, PEA15, SPP1, SPARCL1, CAMK2D, ATP6AP2, FBN1, ADAM10, MFGE8, CTSD, MDH2, FBN2, PLXNB1, STIP1, CTNNB1, MYL6, TPM3, STX7, SRSF3, EFEMP1, DAG1, EHD1, CD63, RTN3, FYN, GDI2, PDIA6, RPS6, CLTA, GPC6, CTNNA1, HSPH1, BMP1, VPS37B, ACSS3, RAB5A, RAB2A, RAB6B, JUP, PCBP1, PRDX6, HSPE1, ACTN1, TFRC, PRCP, CD47, RPS8, SLIT2, SERPINH1, PSMB4, TXN, TGFB2, SCG2, CCT2, COL5A2, CALD1, COL1A1, COL11A1, AP2A2, CDK1, AP2M1, THBS2, SLC25A5, PPP3CA, CCT4, C3, HNRNPA2B1, AK1, HSPA9, TLN1, CCT5, HRNR, SYT11, ALDH7A1, TSG101, RHOA, RTN4, VAMP2, DPYSL4, HYOU1, TCP1, PTX3, PTPRF, SRSF1, SF3B3, CDH2, CNTN1, RPL7, CALR, RAB5B, LMNA, HNRNPU, GPI, ATP1B1, VPS37D, PAFAH1B1, IPO9, PLXNB2, HNRNPA1, RAC1, RAP1A, GGH, SNRNP70, KPNB1, TIMP2, CD59, SNRPE, GNAQ, SLC16A1, STXBP3, S100B

Column: 160003_0_supp_506368_q8dy2d.xlsx-Control_only_all_interactions-Interactor
Caption: Supplement 7. Hub proteins
Genes (126): L1CAM, COL1A1, CDH2, NME1, HRNR, RCN1, VPS37B, NRXN1, PSMB4, PFN1, SRSF3, TCP1, VPS37D, HNRNPU, ASL, TIMP2, PLOD3, LOXL3, P4HB, C3, PTX3, DSTN, RAC1, RAB5B, PRCP, STIP1, SPP1, PRDX6, FBLN5, PGK1, CCT4, MAPK1, LMNA, RTN4, PDCD6, LTBP3, USP14, HNRNPA1, SCG2, HSPH1, TSG101, ACTN1, BMP1, STXBP3, FLNC, ARHGDIA, HSPA9, RPL8, CALR, RAP1GDS1, LLGL1, SRSF1, NRP1, COL11A1, NRXN2, COL5A2, PCBP1, TLN1, KPNB1, CPB2, AP2M1, RPS6, PLXNB1, RAP1A, MDH2, ALDH7A1, HNRNPA2B1, PDIA6, IGFBP5, RAB6B, MVB12B, ARF3, BSG, JUP, GDI2, ATP6AP2, RPL7, AHSG, CTNNB1, FBLN1, CNDP2, SNRPD1, DPYSL4, RAB2A, CTSD, MYH9, MFGE8, CTNNA1, PAFAH1B1, ADAM10, LTF, COL18A1, NHERF1, PPP1R14A, CHMP4B, CCT5, IPO5, CLTA, VAMP2, FBN1, AP2A2, GPC4, CCT2, CDK1, ATP5F1B, ACAA1, CAMK2D, FYN, RAB14, TFRC, SLC25A5, CD47, EPB41L3, SNRPD3, SLIT2, TPM3, SNRPE, C1QBP, GGH, GNAQ, CALD1, SF3B3, RAB5A, RHOA, TGFB2, HSPE1
